Gene lists read by software from the paper's tables and supplementary files (Rummagene). Names were converted to human gene symbols, whatever the organism studied; row order is not kept.

Genes (24): FLG, CSMD1, IL17RB, TDRD15, PYY, MAN2B1, PRKD1, TTN, KDM3B, SLC6A19, IL21R, ATP10D, CLSTN2, BCCIP, AGAP3, MDH1B, GPR153, NEFM, KRTAP24-1, ARID5A, BLTP1, EMID1, NLRP4, GRHL3
Column: 13073_2024_1362_MOESM1_ESM.xlsx-Table_S6-Unnamed_11; 13073_2024_1362_MOESM1_ESM.xlsx-Table_S6-Unnamed_15

Genes (5): C4A, C2, C6, C3, C5
Column: 13073_2024_1362_MOESM2_ESM.pdf-4-Unnamed_2

Paper: PMC11253399
